Paper: PMC8579441
Gene lists read by software from the paper's tables and supplementary files (Rummagene). Names were converted to human gene symbols, whatever the organism studied; row order is not kept.

Column: ijbsv17p4254.nxml--Targeting_gens
Caption: (Table **1**)  Candidate targets for miR-196aBram1HOXA7HOXB6ING5SMURF1CDC73MAP3K1DIRC2
Genes (7): MAP3K1, CDC73, SLC49A4, SMURF1, HOXA7, ING5, HOXB6
